Gene lists read by software from the paper's tables and supplementary files (Rummagene). Names were converted to human gene symbols, whatever the organism studied; row order is not kept.

Genes (41): ABL1, ABL2, ACVR1, ACVR1B, AKT1, AKT2, AKT3, ALK, ALOX12B, ANKRD11, ANKRD26, APC, AR, ARAF, ARFRP1, ARID1A, ARID1B, ARID2, ARID5B, ASXL1, ASXL2, ATM, ATR, ATRX, AURKA, AURKB, AXIN1, AXIN2, AXL, B2M, BAP1, BARD1, BBC3, BCL10, BCL2, BCL2L1, BCL2L11, BCL2L2, BCL6, BCOR, BCORL1
Column: 10120_2024_1536_MOESM1_ESM.docx-0-Supplementary_Table_S1_TruSight_Oncology_500_TSO500_DNA_panel_gene_list

Genes (41): BCR, BIRC3, BLM, BMPR1A, BRAF, BRCA1, BRCA2, BRD4, BRIP1, BTG1, BTK, CALR, CARD11, CASP8, CBFB, CBL, CCND1, CCND2, CCND3, CCNE1, CD274, CD276, CD74, CD79A, CD79B, CDC73, CDH1, CDK12, CDK4, CDK6, CDK8, CDKN1A, CDKN1B, CDKN2A, CDKN2B, CDKN2C, CEBPA, CENPA, CHD2, CHD4, EMSY
Column: 10120_2024_1536_MOESM1_ESM.docx-0-Supplementary_Table_S1_TruSight_Oncology_500_TSO500_DNA_panel_gene_list_1

Genes (41): CHEK1, CHEK2, CIC, CREBBP, CRKL, CRLF2, CSF1R, CSF3R, CSNK1A1, CTCF, CTLA4, CTNNA1, CTNNB1, CUL3, CUX1, CXCR4, CYLD, DAXX, DCUN1D1, DDR2, DDX41, DHX15, DICER1, DIS3, DNAJB1, DNMT1, DNMT3A, DNMT3B, DOT1L, E2F3, EED, EGFL7, EGFR, EIF1AX, EIF4A2, EIF4E, EML4, EP300, EPCAM, EPHA3, EPHA5
Column: 10120_2024_1536_MOESM1_ESM.docx-0-Supplementary_Table_S1_TruSight_Oncology_500_TSO500_DNA_panel_gene_list_2

Genes (41): ABRAXAS1, AMER1, EPHA7, EPHB1, ERBB2, ERBB3, ERBB4, ERCC1, ERCC2, ERCC3, ERCC4, ERCC5, ERG, ERRFI1, ESR1, ETS1, ETV1, ETV4, ETV5, ETV6, EWSR1, EZH2, FANCA, FANCC, FANCD2, FANCE, FANCF, FANCG, FANCI, FANCL, FAS, FAT1, FBXW7, FGF1, FGF10, FGF14, FGF19, FGF2, FGF23, FGF3, TENT5C
Column: 10120_2024_1536_MOESM1_ESM.docx-0-Supplementary_Table_S1_TruSight_Oncology_500_TSO500_DNA_panel_gene_list_3

Genes (41): ADGRA2, FGF4, FGF5, FGF6, FGF7, FGF8, FGF9, FGFR1, FGFR2, FGFR3, FGFR4, FH, FLCN, FLI1, FLT1, FLT3, FLT4, FOXA1, FOXL2, FOXO1, FOXP1, FRS2, FUBP1, FYN, GABRA6, GATA1, GATA2, GATA3, GATA4, GATA6, GEN1, GID4, GLI1, GNA11, GNA13, GNAQ, GNAS, GPS2, GREM1, GRIN2A, GRM3
Column: 10120_2024_1536_MOESM1_ESM.docx-0-Supplementary_Table_S1_TruSight_Oncology_500_TSO500_DNA_panel_gene_list_4

Genes (41): GSK3B, H1-2, H2BC5, H3-3A, H3-3B, H3-4, H3-5, H3C1, H3C10, H3C11, H3C12, H3C13, H3C14, H3C15, H3C2, H3C3, H3C4, H3C6, H3C7, H3C8, HGF, HLA-A, HLA-B, HLA-C, HNF1A, HNRNPK, HOXB13, HRAS, HSD3B1, HSP90AA1, ICOSLG, ID3, IDH1, IDH2, IFNGR1, IGF1, IGF1R, IGF2, IKBKE, IKZF1, IL10
Column: 10120_2024_1536_MOESM1_ESM.docx-0-Supplementary_Table_S1_TruSight_Oncology_500_TSO500_DNA_panel_gene_list_5

Genes (41): IL7R, INHA, INHBA, INPP4A, INPP4B, INSR, IRF2, IRF4, IRS1, IRS2, JAK1, JAK2, JAK3, JUN, KAT6A, KDM5A, KDM5C, KDM6A, KDR, KEAP1, KEL, KIF5B, KIT, KLF4, KLHL6, KMT2B, KMT2C, KMT2D, KRAS, LAMP1, LATS1, LATS2, LMO1, LRP1B, LYN, LZTR1, MAGI2, MALT1, MAP2K1, MAP2K2, MAP2K4
Column: 10120_2024_1536_MOESM1_ESM.docx-0-Supplementary_Table_S1_TruSight_Oncology_500_TSO500_DNA_panel_gene_list_6

Genes (41): KMT2A, MAP3K1, MAP3K13, MAP3K14, MAP3K4, MAPK1, MAPK3, MAX, MCL1, MDC1, MDM2, MDM4, MED12, MEF2B, MEN1, MET, MGA, MITF, MLH1, MLLT3, MPL, MRE11, MSH2, MSH3, MSH6, MST1, MST1R, MTOR, MUTYH, MYB, MYC, MYCL, MYCN, MYD88, MYOD1, NAB2, NBN, NCOA3, NCOR1, NEGR1, NF1
Column: 10120_2024_1536_MOESM1_ESM.docx-0-Supplementary_Table_S1_TruSight_Oncology_500_TSO500_DNA_panel_gene_list_7

Genes (41): NF2, NFE2L2, NFKBIA, NKX2-1, NKX3-1, NOTCH1, NOTCH2, NOTCH3, NOTCH4, NPM1, NRAS, NRG1, NSD1, NTRK1, NTRK2, NTRK3, NUP93, NUTM1, PAK1, PAK3, PAK5, PALB2, PARP1, PAX3, PAX5, PAX7, PAX8, PBRM1, PDCD1, PDCD1LG2, PDGFRA, PDGFRB, PDK1, PDPK1, PGR, PHF6, PHOX2B, PIK3C2B, PIK3C2G, PIK3C3, PRKN
Column: 10120_2024_1536_MOESM1_ESM.docx-0-Supplementary_Table_S1_TruSight_Oncology_500_TSO500_DNA_panel_gene_list_8

Genes (41): PIK3CA, PIK3CB, PIK3CD, PIK3CG, PIK3R1, PIK3R2, PIK3R3, PIM1, PLCG2, PLK2, PMAIP1, PMS1, PMS2, PNRC1, POLD1, POLE, PPARG, PPM1D, PPP2R1A, PPP2R2A, PPP6C, PRDM1, PREX2, PRKAR1A, PRKCI, PRKDC, PRSS8, PTCH1, PTEN, PTPN11, PTPRD, PTPRS, PTPRT, QKI, RAB35, RAC1, RAD21, RAD50, RAD51, RAD51B, RAD51C
Column: 10120_2024_1536_MOESM1_ESM.docx-0-Supplementary_Table_S1_TruSight_Oncology_500_TSO500_DNA_panel_gene_list_9

Genes (41): COP1, RAD51D, RAD52, RAD54L, RAF1, RANBP2, RARA, RASA1, RB1, RBM10, RECQL4, REL, RET, RHEB, RHOA, RICTOR, RIT1, RNF43, ROS1, RPS6KA4, RPS6KB1, RPS6KB2, RPTOR, RUNX1, RUNX1T1, RYBP, SDHA, SDHAF2, SDHB, SDHC, SDHD, SETBP1, SETD2, SF3B1, SH2B3, SH2D1A, SHQ1, SLIT2, SLX4, SMAD2, SMAD3
Column: 10120_2024_1536_MOESM1_ESM.docx-0-Supplementary_Table_S1_TruSight_Oncology_500_TSO500_DNA_panel_gene_list_10

Genes (40): ELOC, SMAD4, SMARCA4, SMARCB1, SMARCD1, SMC1A, SMC3, SMO, SNCAIP, SOCS1, SOX10, SOX17, SOX2, SOX9, SPEN, SPOP, SPTA1, SRC, SRSF2, STAG1, STAG2, STAT3, STAT4, STAT5A, STAT5B, STK11, STK40, SUFU, SUZ12, SYK, TAF1, TBX3, TCF3, TCF7L2, TERT, TET1, TET2, TFE3, TFRC, TGFBR1
Column: 10120_2024_1536_MOESM1_ESM.docx-0-Supplementary_Table_S1_TruSight_Oncology_500_TSO500_DNA_panel_gene_list_11

Genes (31): CCN6, TGFBR2, TMEM127, TMPRSS2, TNFAIP3, TNFRSF14, TOP1, TOP2A, TP53, TP63, TRAF2, TRAF7, TSC1, TSC2, TSHR, U2AF1, VEGFA, VHL, VTCN1, WT1, XIAP, XPO1, XRCC2, YAP1, YES1, ZBTB2, ZBTB7A, ZFHX3, ZNF217, ZNF703, ZRSR2
Column: 10120_2024_1536_MOESM1_ESM.docx-0-Supplementary_Table_S1_TruSight_Oncology_500_TSO500_DNA_panel_gene_list_12

Paper: PMC11513700
